Gene lists read by software from the paper's tables and supplementary files (Rummagene). Names were converted to human gene symbols, whatever the organism studied; row order is not kept.

Genes (282): ABL1, ADAM9, ADAMTS4, AFM, AIMP1, ALCAM, ALDOA, ANXA1, ANXA2, ANXA5, ANXA6, APCS, APOD, APOE, APP, AREG, ARPP19, ATP5PO, AURKA, B2M, BAD, BCAN, BGLAP, BGN, BIRC7, BMPR2, BST1, C1QBP, C1R, C2, C7, CA4, CAMK1D, CAMKK1, CAPG, CASP3, CAT, CCL1, CCL27, CCL5, CCL7, CD200, CD274, CD55, CDON, CEBPB, CFC1, CFI, CHI3L1, CHST15, CHST2, CNTN1, COL18A1, COL23A1, CPE, CPNE1, CRK, CRLF2, CSF1R, CSK, CST2, CST3, CTSA, CTSC, CTSH, CTSS, CX3CL1, CXCL1, CXCL11, CXCL12, CXCL8, CYCS, DBNL, DHH, DKK1, DKK4, DLL1, DNAJB1, DPP7, DSG1, EEF1B2, EFEMP1, EFNA5, EIF4A3, EIF4G2, EIF4H, EIF5, ENO1, ENTPD1, ENTPD3, EPHB2, ERAP1, ERBB4, ESAM, ESD, ETHE1, F3, FAP, FAS, FER, FGF16, FGF4, FGF7, FGF8, FGFR1, FGFR4, FLRT2, FLT3, FRZB, FSTL3, GAS1, GDF11, GDF15, GNS, GOT1, GP6, GPI, GPNMB, GSN, GSTP1, H2AZ1, H2BC21, HAAO, HAT1, HDAC8, HDGFL2, HMGB1, HSPA1A, HSPA8, HSPD1, HTRA2, ICAM1, IDE, IDUA, IGFBP2, IGFBP3, IGFBP4, IGFBP5, IGFBP6, IGFBP7, IL10RB, IL1R1, IL1RAP, IL20, IL2RG, IL34, IL36A, IL37, IL3RA, IMPDH1, ING1, ISG15, KIR2DL4, KIRREL3, KLK12, KLK6, KLKB1, KPNB1, KREMEN2, L1CAM, LAYN, LCN2, LDHB, LGALS2, LGALS3BP, LMAN2, LPO, LRPAP1, LRRTM1, LTBR, LUM, MAP2K3, MAPK1, MAPK8, MASP1, MATN3, MCL1, MDH1, MDK, MDM2, METAP2, MFGE8, MMP2, MPO, MRC2, NAAA, NACA, NAGK, NAPA, NCR2, NID1, NID2, NOTCH1, NOTCH3, NR3C1, NRP1, NUDCD3, OLR1, OSM, P4HB, PA2G4, PDE2A, PDGFRB, PDXP, PGAM1, PIK3CG, PIM1, PKM, PLA2G2A, PLA2G7, PLAT, PLAU, PLAUR, POR, PPA1, PRDX1, PRKCA, PRKCI, PRLR, PROS1, PSMA6, PSMD7, PTGS2, PTN, RAD51, RAN, RARRES2, RASA1, RB1, RBM39, RGMA, RPS3, RPS3A, RPS7, S100A9, SCARB2, SERPINA10, SERPINA5, SERPIND1, SERPINE1, SERPING1, SEZ6L2, SFN, SHC1, SMOC1, SNCA, SNX4, SPARCL1, SPHK1, SPP1, SSRP1, STAT1, STC1, STK16, SYNCRIP, TFPI, TGM3, THBS1, THBS2, TIMP1, TIMP2, TIMP3, TNFAIP6, TNFRSF11B, TNFRSF21, TNFSF11, TPI1, TPO, TPT1, UBB, UBC, UBE2L3, UCHL1, VEGFA, VEGFD, VIP, VTA1, WNK3, XPNPEP1, XRCC6, YWHAE, ZAP70
Column: pntd.0008335.s006.xlsx-S1_Table-S1_Table_List_of_ZIKV-induced_dysregulated_HSerC_proteins
Caption: 218 (201 up- and 17 down-regulated) dysregulated at 5 dpi (Table 1, Fig 3A, **S1 Table**)  List of proteins dysregulated at least 1.3-fold and significant by T-Test (p-value < 0.05) or Z-score (≥ 1.96σ or ≤ -1.96σ).dpi = days post infection, red = significantly up-regulated; green = significantly down-regulated; purple = p value < 0.05. Table sorted first by significantly up-regulated proteins at day 1 post-infection, then by those significantly down-regulated at 1dpi; then by significantly up- and down-regulated at 3dpi; then by significantly up- and down-regulated at 5dpi.(XLSX)  Click here for additional data file

Paper: PMC7279580
